Paper: PMC5394157
Source: Rummagene, which extracts columns of genes from supplementary tables. Genes are given as human symbols even where the study used another organism, and not in the table's order.

Column: fcimb-07-00125.nxml--Gene_name
Caption: alone or in combination based on both real time RT-PCR and RNA sequencing (Table **4**)  Confirmation of RNA sequencing results by real-time RT-PCRRPS9MMP12ITGB2CST7SCTRAPOC1CD69CCNOKERAGPD1EEF1A2HRCFOXD1MYH1SYNPO21TNMDMYOM2ACTA1
Genes (17): FOXD1 CST7 CCNO HRC EEF1A2 MYOM2 CD69 APOC1 KERA RPS9 TNMD SCTR MYH1 ACTA1 MMP12 GPD1 ITGB2
